Source: Rummagene, which extracts columns of genes from supplementary tables. Genes are given as human symbols even where the study used another organism, and not in the table's order.

Genes (26): IL2, IL9, CRP, CCL27, CXCL1, VEGFA, CSF1, CCL7, CXCL8, IL18, TNFSF10, CSF3, IL5, IL16, IL6, IL13, CXCL9, IL4, CCL2, KITLG, CCL5, IL7, MIF, IL17A, IL10, HGF
Column: bmjmed-2022-000157supp002.xlsx-ST5_-_MR_results-outcome

Genes (16): CXCL9, IL18, TNFSF10, MIF, CXCL8, CCL7, KITLG, CSF1, IL7, CCL27, CXCL1, CCL2, CCL5, IL16, VEGFA, HGF
Column: bmjmed-2022-000157supp002.xlsx-ST6_-_cis-pQTL_instruments-exposure; bmjmed-2022-000157supp002.xlsx-ST8_-_cytokine_MR_results-exposure; bmjmed-2022-000157supp002.xlsx-ST10_-_cardiometabolic_MR-exposure; bmjmed-2022-000157supp002.xlsx-ST12_-_outcome_colocalization-Exposure

Genes (11): CXCL1, CXCL9, CCL27, CSF1, MIF, TNFSF10, CCL2, CXCL8, CCL5, IL18, VEGFA
Column: bmjmed-2022-000157supp002.xlsx-ST7_-_cis-eQTL_instruments-exposure

Genes (25): KITLG, IL10, IL17A, HGF, CCL7, CSF1, IL7, IL4, IL9, IL6, CXCL1, CCL2, IL2, TNFSF10, CXCL9, CSF3, VEGFA, CCL5, IL18, IL13, IL16, CXCL8, IL5, CCL27, MIF
Column: bmjmed-2022-000157supp002.xlsx-ST8_-_cytokine_MR_results-outcome

Genes (16): VEGFA, CSF1, SELE, IL12A, CCL7, CCL2, CXCL9, CCL5, IL18, CXCL10, ICAM1, MIF, IL1RN, CCL11, CCL4, IL2RA
Column: bmjmed-2022-000157supp002.xlsx-ST9_-_colocalization_cytokines-Gene

Genes (15): IL13, CCL2, CSF3, IL16, IL18, HGF, IL17A, TNFSF10, IL7, CCL7, CXCL8, IL6, IL10, IL5, IL9
Column: bmjmed-2022-000157supp002.xlsx-ST9_-_colocalization_cytokines-Outcome

Genes (19): CCL2, TNFSF10, IL17A, CSF1, IL18, CXCL1, CCL5, IL10, CXCL9, MIF, IL7, IL13, CCL27, VEGFA, KITLG, IL16, HGF, IL4, IL5
Column: bmjmed-2022-000157supp002.xlsx-ST11_-_MR_with_genome-wide_inst-exposure

Genes (30): VCAM1, ICAM1, CCL5, FGF2, CXCL10, IL12B, IL1RN, PDGFB, CSF1, IL12A, IL7, CCL11, CLEC11A, CCL27, KITLG, IL16, VEGFA, CCL7, HGF, CCL3, CCL2, CCL4, CXCL1, IL18, CXCL9, IL2RA, MIF, CXCL8, TNFSF10, TNF
Column: bmjmed-2022-000157supp002.xlsx-ST12_-_outcome_colocalization-Gene

Paper: PMC9978757
